Paper: PMC10963648
Gene lists read by software from the paper's tables and supplementary files (Rummagene). Names were converted to human gene symbols, whatever the organism studied; row order is not kept.

Column: main.nxml-Table_1-Gene
Genes (8): GSTA3, CD19, NPAS1, CHEK1, FAIM2, PTPRCAP, NDRG1, ABAT

Column: mmc1.xlsx-Sheet1-Tumor_up
Genes (75): CHL1, KLF6, PRX, FRY, SPOCK2, SYNM, TBX3, CA4, SLC14A1, S100A4, TSPAN15, TMEM140, SLC12A2, APLN, B3GALNT1, NCALD, ADGRG6, SPARCL1, LHFPL6, SELENOP, TFPI2, TNFRSF4, S100A3, LPIN2, TSPAN12, ITM2A, CDH13, TUBA1A, LGALS1, GPR146, GNG11, ANXA3, PLS3, TM4SF1, HOPX, CTSZ, FLT1, CYRIA, IL32, EMP2, CBR1, ACE, VIM, DEPP1, DENND2B, PCDH12, EDNRB, S100A6, EXPH5, H1-10, HLA-DQA1, DIPK2B, CPM, CA2, SLCO2A1, IGFBP7, ZNF331, HPGD, HLA-DQB1, EDIL3, NUPR1, LMO7, ADIRF, DPEP2, H1-3, EMCN, KDR, HTRA1, MYLK, AQP1, PHLDA1, SIRPA, CDKN1C, LAMP1, CD83

Column: mmc1.xlsx-Sheet1-Tumor_down
Genes (134): CALCRL, GPIHBP1, LIMK2, MLEC, PDK4, DNASE1L3, LYVE1, KLF4, GJA4, LMCD1, TMEM176B, FAM167B, PTPRB, C1orf54, TMEM88, BTNL9, LRRC32, CTNNAL1, NR4A1, EMP1, SEMA3G, SOX17, GATA2, TGM2, LEPR, GIMAP7, ID2, C1orf115, EMP3, IL33, FOS, NTRK2, BAALC, GLUL, MAOA, MT1E, MT1M, IL7R, RNF144B, NCKAP5, SMAD6, PTPRE, ERRFI1, LHFPL2, AKAP12, ITGA2, IER2, A2M, STMN1, KCTD12, ATP13A3, HEY1, THBD, NEO1, UACA, PPARGC1B, FCN3, FTH1, SLC6A4, CEMIP2, PLLP, EGR1, HES4, PALMD, F8, RPGR, ATF3, GJA5, ARHGAP18, ID1, ATOH8, TSC22D1, APLNR, FILIP1L, MT2A, TPM1, DUSP1, PRCP, CYYR1, LIFR, TSPAN7, SPEF2, NPR3, BEX5, IL3RA, FAM107A, SLC6A6, SPCS3, VEGFC, CLEC14A, PLVAP, HERPUD1, CD36, EFNB2, SRGN, LGALS3, PIK3R3, EDN1, SOCS3, CXCL12, NFIB, KIT, VWF, LDB2, CD44, PCDH17, RNASE1, EHD4, TFPI, ASRGL1, CD300LG, PRSS23, JAM2, MARCKSL1, CTSH, TCIM, WARS1, PPP1R14A, LAMA4, RGS5, HSPB1, HEG1, CD93, IQGAP2, JUNB, RGCC, CD14, MT1X, ITGA6, POSTN, ARHGDIB, NOSTRIN, DUSP6, PLK2

Column: mmc1.xlsx-Sheet1-Normal_up
Genes (102): TSC22D3, IL33R, ADIRF, CYP3A5, EXPH5, HLA-DRA, PSAP, NPC2, TSPO, MYLK, AQP1, TSPAN12, DSTN, EDIL3, PRKCE, IL32, BBC3, SOSTDC1, GDF15, CREB5, KDR, S100A4, SPARC, VIM, PLIN2, PLAU, LHFPL6, PPP1CB, HLA-DMA, S100A6, SLCO2A1, B3GALNT1, TMEM140, ITGA5, SPON2, CDH13, TNFRSF4, TMEM243, IRF1, SAMD4A, APLN, IFRD1, CHMP1B, NCALD, PRX, HLA-DQA1, S100A11, SGK1, TBX2, NUPR1, AK1, GPX1, SERPINE1, TNFRSF12A, KCNN2, BMP2, ZFP36L2, LMO7, LGALS1, CSF1, ITM2A, ITGA10, ARC, EMP2, TUBA1A, ZFP36L1, SLC12A2, MYZAP, HLA-DQB1, GNG11, CHL1, CA4, FRY, TINAGL1, DST, SLC27A3, ZC3H12A, F2RL3, EMCN, DENND2B, SLC14A1, SPOCK2, HLA-DPB1, USP53, ICAM2, CD83, TYMP, PLAGL1, DNAJB4, CD74, TSPAN15, SEPTIN4, HPGD, SELENOP, S100A3, TFPI2, EDNRB, RCSD1, ANXA3, HLA-DPA1, CDKN2B, EMP3

Column: mmc1.xlsx-Sheet1-Normal_down
Genes (105): CLEC14A, CD93, FRMD4A, COL4A1, EHD4, AKR1C3, PODXL, TSPAN7, SOCS3, TSPAN13, IFIT3, CXCL12, LEPR, EDN1, GJA1, MYL9, CD44, CRIM1, TMEM100, THBD, CDC42EP3, TMC5, VWF, TPM1, ADM, TSC22D1, CDKN1A, RNASE1, GYPC, ID1, GIMAP7, CXCL3, MT2A, PCDH17, PLK2, IL6, SOX7, PALMD, NTRK2, LDLR, C1orf54, FABP5, SLC25A25, BEX5, IL7R, PTPRB, CXCL2, SOCS2, LIFR, CD36, CD14, IL33, RNF144B, PLAUR, LRRC32, SLC2A3, TCIM, LMCD1, FCN3, SLC26A2, SLC6A4, GJA5, TMEM70, CSRP2, ADRB1, ARID5A, BTNL9, KCTD12, EMP1, MT1E, DUSP6, A2M, SRGN, PRCP, MT1A, F8, CALCRL, CXCL10, TNFAIP3, CCL2, CSF3, ANGPTL4, CTSV, SOX17, CYYR1, EVA1C, ASRGL1, NAMPT, SPHK1, MT1X, BHLHE40, RGS5, FAM107A, AKAP12, MGP, ARRDC3, MT1M, CTNNAL1, NNMT, TM4SF18, FAM110D, GADD45B, IFITM1, ARHGDIB, RGCC
